Source: Rummagene, which extracts columns of genes from supplementary tables. Genes are given as human symbols even where the study used another organism, and not in the table's order.

Genes (75): ANKRD11, ARID1A, ARID1B, ARID5B, ATM, B2M, BCL10, BCL2, BCL6, BCL7A, BCR, BRCA2, BTG1, BTG2, BTK, CARD11, CCND3, CD70, CD79A, CD79B, CREBBP, CXCR4, DLC1, DTX1, EBF1, EEF1A1, EP300, ETS1, EZH2, FAS, FOXO1, GNA13, H1-2, H1-4, HNRNPU, HVCN1, IDH2, IGLL5, IRF8, KLF2, KLHL6, KMT2C, KMT2D, MEF2B, MEF2C, MPDZ, MYC, NOTCH1, NOTCH2, POU2AF1, POU2F2, PRKCB, RFTN1, RRAGC, SEMA5A, SETD1B, SETD2, SGK1, SMARCA4, SOCS1, SPEN, SRSF2, STAT3, STAT6, SULT1A1, SYK, TBL1XR1, TCL1A, TMSB4X, TNFAIP3, TNFRSF14, TP53, UBE2A, VMA21, ZNF608
Column: mmc3.xlsx-Sheet1-Table_S2_Comparison_of_gene_mutation_frequency_among_various_cohorts_related_to_Figure_3

Paper: PMC12432372
